Paper: PMC4675715
Gene lists read by software from the paper's tables and supplementary files (Rummagene). Names were converted to human gene symbols, whatever the organism studied; row order is not kept.

Column: supp_dsv028_dsv028supp_table4.xls-G-content_tab-Unnamed_2
Caption: Supplementary Data
Genes (13): NDOR1, PDIA2, TNFRSF18, AQP12A, SLC50A1, LMNTD2, RECQL4, ACTL6B, SIGLEC6, SAMD14, PDHB, PRKDC, TRIM67
